Gene lists read by software from the paper's tables and supplementary files (Rummagene). Names were converted to human gene symbols, whatever the organism studied; row order is not kept.

Genes (12): JAM3 CADM1 SFRP4 PHACTR3 EPB41L3 ZNF671 PRDM14 SOX1 ZIC1 PAX1 TAFA4 SST
Column: ijwh-17-739.nxml-Table_2-Types

Paper: PMC11928328
